Paper: PMC13601486
Gene lists read by software from the paper's tables and supplementary files (Rummagene). Names were converted to human gene symbols, whatever the organism studied; row order is not kept.

Column: v1.xml-Table_1-Gene_Symbol
Genes (21): A2M CCL2 CDKN1A CDKN2A CPB2 CXCL1 CXCL10 CXCL8 F10 F11 F12 F3 F5 IL6 LMNB1 MMP9 PLAT PLAU PUM1 SERPINE1 SERPINF2
